Gene lists read by software from the paper's tables and supplementary files (Rummagene). Names were converted to human gene symbols, whatever the organism studied; row order is not kept.

Genes (10): SART3 ATR HLTF PIAS1 PARP10 USP7 PCLAF CDK2 MDM2 SIVA1
Column: fonc-11-822500.nxml--Regulatory_protein
Caption: where TLS polymerases undergo post-translational modification including ubiquitination, SUMOylation and phosphorylation (as shown in **Table 2**)  Proteins regulating Pol η function in TLSATRNBS1SIVA1SPARTANHLTFPirH2USP7MDM2PAF15PARP10CHK1, CLASPIN and TIMELESSSART3CDK2PIAS1STUbL

Paper: PMC8859465
